Paper: PMC5432249
Source: Rummagene, which extracts columns of genes from supplementary tables. Genes are given as human symbols even where the study used another organism, and not in the table's order.

Column: oncotarget-08-26185-s003.xlsx-Sheet1-Unnamed_4
Genes (297): SOX13, COL9A1, HLA-C, KRT6B, TAS1R2, COL5A3, UBE2T, HRNR, PSG9, ATRNL1, TICRR, WDR17, SYNGAP1, TST, IL9R, MYO3A, COQ8A, XPO4, PRKCH, USP6, NOTCH2, SEC14L5, ACAP1, CEP63, OR6V1, APOBR, ARHGEF10, PRSS8, SLC49A4, TNFAIP2, ASH2L, LDHAL6B, RESF1, RHOXF2B, CBS, DNAAF2, MS4A2, KRTAP4-11, GAREM2, KEAP1, ARID1B, CDH6, PCDHA9, PLD6, HLA-DRB1, POM121C, PABPC3, ZNF770, TBX20, RNASE4, ARID3A, ZCCHC8, SP5, JAML, DLL3, CCDC66, PPIP5K2, ZSWIM6, OR2M5, RASGRP2, OTOG, GUCY2F, HYDIN, LRRK2, VWF, KIAA1671, TCERG1L, GCSAM, OR9G1, GIT2, ANKRD31, ZFHX4, WDR83OS, KLRC3, MPL, CHD3, ASNS, SHCBP1L, NISCH, USP7, MAD1L1, PGA5, OR2T12, TMPRSS15, ZSCAN5B, ZNF880, FDXR, SLFNL1, MARVELD1, PTPRE, TAS2R43, ELAPOR2, ZC2HC1A, CES1, MACC1, TINAGL1, SERHL2, NR4A3, SSC5D, TAS2R46, EPHA7, POU4F2, RUNX1T1, PCDHAC2, NPPA, FLCN, XIRP2, IMMP2L, PDF, SLC6A19, NUP214, SNTG1, INTS3, TAGLN3, NID1, KCNJ12, KMT2C, MUC2, HLA-DRB5, ENAM, GBGT1, CSH2, PLXNA4, SYMPK, DGKQ, RGPD4, CARD9, GRID2IP, DSCAML1, KRTAP10-6, MICALL1, CRISP3, IGFN1, ARMC5, PRR23A, LATS2, LMO4, PXDNL, CDC27, TMEFF1, MUC17, EIF3A, CFAP73, HAUS6, KIF26B, MFHAS1, TUBA4A, KRTAP10-4, LCP2, CENPF, TSPY2, LRRC41, ZMYM2, ACE, MUC3A, MUC6, BCORL1, DAPK1, SERPINE1, SF1, RUFY3, FZD10, TRIM16, OGA, PRAMEF2, LRRC37A, ISL1, CAPN12, PDE4DIP, NWD2, HYAL4, PTDSS1, C1orf167, CDH10, SPATA16, JMJD4, PRSS1, FMN2, CACNA1E, USH2A, MUC12, FKBP1B, ZNF705G, CSMD2, DOCK4, E2F4, TTBK1, GRM4, ICAM5, TPSB2, SLC1A3, GSC2, INF2, LILRA3, PRDM9, C9orf50, HLA-B, RBMXL1, RNF133, ACOT2, F12, MYO7B, UCKL1, OR5H1, KRTAP5-5, BAG2, CNBD2, HLA-A, GOLGA6C, MRTFA, TNRC18, KCNH4, TMEM132E, MAGEE2, HSPA12A, SYT5, LPAR2, PLCB3, RTN4R, ZNF239, KCNH3, VIPR2, GEMIN5, NECTIN2, SARS2, MAGEC1, EPHB3, VASN, ROR2, MRC1, ACSM5, SPTA1, UGT1A8, FCGBP, ZNF598, RBM10, FOXD4, OR5H14, ARL16, TCFL5, OTOGL, XYLB, TNKS, EFCAB6, PDE1C, EIF3E, SLAMF8, AHNAK2, NACAD, KIR2DL1, TRIP10, SLC8B1, CORIN, CYP4V2, WBP11, TAL1, CGREF1, ADCK2, SPTB, SYNGR1, HEPHL1, MEPCE, ZNF717, ISLR2, ARSG, GPR132, RTL5, KDM6B, UBN2, UVSSA, TP53, POU6F2, STARD9, ZNF462, IQCF5, MON2, UBA6, HLA-DQB1, DGCR6L, HSPG2, DDI1, PALB2, MDFI, TNFRSF25, SMYD2, OR4K15, TEKT4, CTSC, GFOD1, OR13G1, BRK1, GIT1, MUC4, KCNQ5, NBPF10, KLHL28, FAM131C

Column: oncotarget-08-26185-s006.xlsx-Sheet1-Supplementary_Table_5_List_of_tumor_associated_genes_with_somatic_nonsilent_mutation_identified_in_our_analysis
Genes (538): SERPINE1, PCDH15, INVS, HLA-B, HDGFL1, RNASE4, RBCK1, DAO, MS4A2, WBP11, DHRS4L2, PAX2, KCNH4, TMEM132E, KRT6B, PGA5, AGBL3, TAL1, PEX16, DROSHA, TMEFF1, PITPNM3, KRIT1, TST, PRDM9, FLI1, PDE1C, STAT5B, XKR8, TAMALIN, EFCAB6, GORASP2, NBPF10, ZNF703, CACNA1E, FKBP1B, NEU2, LPAR2, SSC5D, TNFRSF25, TP53, ZMYM2, CBARP, GLB1, CSTF2T, FLVCR1, ASH2L, OR4K15, PLCB3, MAGEB2, TNRC6A, ARHGAP21, MARVELD1, JMJD4, INTS3, SLC2A11, MRC2, KCNH7, ARSG, GPR132, GAREM1, TCERG1L, LDHAL6B, IQCJ-SCHIP1, OR2T12, HSPG2, TTLL5, OTOG, DGCR6L, PDCD7, CKAP4, DAPK1, TRAPPC12, ACAP1, DNAH2, SLFNL1, MAGEC1, MICAL1, PTPRN, ARMC5, NUDT10, IPO9, ADAMTS17, TCF20, ZNF880, KRTAP5-5, ZSCAN5B, NECTIN4, FZD10, MUC22, MYO7B, DNAH7, DVL3, TTBK1, MAD1L1, PCDHGA1, COL9A1, SKIDA1, JHY, MEI1, UGGT2, KRTAP2-2, SCAF4, PLIN4, RBAK, STAM, KCNJ12, HSPA12A, ASNS, GIT1, HYDIN, MAPK10, RETSAT, C1orf167, IPO8, TMEM64, F12, CCDC144A, LRRC41, FLCN, MIB2, CAPN12, OR2M5, SREBF2, ZNF598, TEDC2, UCKL1, SYMPK, XPO4, LMO4, CBS, HLA-DRB5, ARL16, CDR2L, INF2, RESF1, PHAF1, LRRK2, SMCHD1, TMEM176B, POU6F2, TAS2R43, SYNGR1, HSP90AA1, SMYD2, C9orf50, FOXA2, SPAG17, GGNBP2, ZSWIM6, NUP214, PLXNA4, RUNX1T1, CENPF, BCORL1, STARD9, TNFAIP2, SLC2A8, TAGLN3, EPHB3, SPATA16, ROR2, TRMT2B, SACK1D, DOCK5, DKK3, OR5H14, TNIP2, PRR23A, NWD2, USH2A, GCSAM, GATA3, UGT1A8, GRID2IP, ZNF462, SERHL2, TNKS, HP1BP3, PLD6, KIDINS220, ACSM5, GAREM2, DSCAML1, ENPP1, EPAS1, SNTG1, LCP2, SETD1B, TMEM94, PDF, SARS2, TJP3, TAS2R46, PIK3CG, JAML, RERE, XCR1, DLL3, ELAPOR2, PRPF31, FBN1, EIF3A, GIT2, MDFI, ARG2, CNBD2, ISL1, CD200, SHCBP1L, CDC27, CTSC, SEC14L5, HRNR, GEMIN5, PABPC3, GRM4, XIRP2, PCDHAC2, TUBA4A, SPTA1, BAG2, NEURL4, MPL, HEPHL1, IVL, KIF26B, LCE2A, SPTB, EMILIN2, MICA, KRTAP10-5, ZCCHC2, HAPLN4, FAM131C, RNF39, MYO3A, OVOL2, MUC6, ENTREP1, RBM10, SLC12A2, PDE4DIP, CDH10, CCDC66, KCNV2, GRP, PRKCH, CFAP46, SIGLEC9, PRSS1, RHOXF2B, RGL3, KRTAP10-6, TBX20, LRRC37A, TEKT4, ZNF438, PTPRZ1, SLC15A3, KDM7A, SOX13, AHNAK2, ZNF287, LILRA3, COQ8A, TNRC18, GBP3, SLC8B1, ZNF705G, ADCK2, EED, KIF12, GUCY2F, KCNQ5, APOBR, TICRR, CELSR3, FMN2, HAUS6, PPIP5K2, CD163L1, MUC17, POLI, SLC1A3, ADAMTSL2, TGIF2, CUBN, CCNT2, HYAL4, VIPR2, POLR1A, GOLGA6C, SMARCAL1, KCNA5, ZC3H13, ACE, TCFL5, RNF133, DNAAF2, ADGRL4, PSG9, SCNN1D, TINAGL1, SYT5, ADGRV1, FSTL4, TRIP10, ADAMTS16, KIAA1671, PHF7, CSMD2, IRS2, CRACD, NCKAP5, RUFY3, BCL2L13, POM121C, INTU, VWF, SHISA2, TAS1R2, GJA3, SHANK1, PTGDR, GSC2, CHD3, ACOT2, ESF1, USP7, KRTAP4-11, ZNF853, IQCF5, TNK2, OR13G1, SFSWAP, HLA-DQB1, IMMP2L, PTGS1, BSN, TOX4, ALDH2, NOTCH2, FDXR, MEPCE, CORIN, USP6, LATS2, KLRC3, CALML6, IGFN1, GP1BA, MAGEB1, OR6V1, PCDHA9, INCENP, TRIOBP, CREBBP, NID1, PPP1R3F, CPS1, POU4F2, SLC6A19, MON2, TGFB1, TERF2IP, DMKN, FOSL1, OTOP1, SP5, MICALL1, MRTFA, WDR17, ZNF770, MACC1, OR9G1, NXPE2, MIDEAS, SLC71A1, CES1, SLAMF8, ICAM5, SLC35H1, SYT6, OR2D3, FREM3, UBE4B, KLHL28, HLA-DRB1, GCLM, PTPN21, NR4A3, PLBD2, DST, RTL5, NOP9, PUM2, ATXN7L1, MRC1, SRP68, EPHA6, MAP2, SYNGAP1, ENAM, BRK1, DDI1, LRRC8A, OR5H1, FGD6, PTPRE, PHKA2, OR2T8, BICRA, CEP290, UBA6, ARHGEF10, EIF3E, NOLC1, TSPY2, HK3, ZFHX4, LAMA2, AXIN1, XYLB, SLC49A4, LPA, KEAP1, TCHH, MUC2, ANKRD31, FBXL6, ZC2HC1A, KMT2C, CACNA2D2, FAM171B, MIEF1, GFOD1, ABCD3, MGAM, CIZ1, EPHA7, OTOGL, PTDSS1, HLA-A, PALB2, NECTIN2, PXDNL, UBE2T, KIR2DL1, ANKRD62, UVSSA, MTERF1, SF1, APP, ZNF239, KCNH3, CRISP3, NPPA, PRSS8, FAM186A, ZNF367, APBA1, DOCK4, MUC4, SYNE1, ST3GAL2, KDM6B, COMP, SOHLH1, CDH6, CFAP73, ETAA1, CGREF1, NXPE4, RUSC2, NACAD, RGPD4, XRN1, RASGRP2, PRAMEF2, CEP63, DIPK2A, E2F4, RGS11, CSH2, OGA, IL9R, RBMXL1, TBXA2R, EFS, KRTAP10-4, PDE4D, ATRNL1, TPSD1, FCGBP, SPATA31F1, ARID3A, PDE6B, COL5A3, TRPC6, ZNF717, RP1L1, PAN3, ZCCHC8, PPP1R36, UBN2, MUC12, NISCH, PCDHA4, TERF1, ZNF229, ARID1B, ISLR2, MPZ, FOXD4, ZNF358, PTH2, CYP4V2, CHAT, NATD1, HLA-C, MUC3A, CARD9, POU6F1, SBK1, TMPRSS15, SLC9B2, RTN4R, PCDH12, NOTCH1, DGKQ, KIR2DL4, RALGDS, WDR83OS, MFHAS1, MAGEE2, VASN, SCYL1

Column: oncotarget-08-26185-s005.xlsx-Sheet1-Unnamed_4
Genes (191): KRTAP5-5, KRTAP4-4, SEMA3E, ABCA7, TRAPPC6B, DNAH5, UGT1A5, CDC27, KRTAP10-7, OGFRL1, C4BPA, MTCL2, SMAP1, TAS2R43, RAB42, KRABD4, PLEKHG4, EPHA6, ROCK2, ANKRD36, OR4C3, FLG, LCE1D, SLC39A4, FBXW10, MUCL3, TMTC1, SYDE2, TSEN54, LONRF2, ADGRB3, ZNF717, SAC3D1, MCAM, GLB1, ZNF532, KRT10, TBX21, POTEF, CALD1, PAWR, IRF2BP2, ZNF135, CGB7, OR2T27, CNTN5, FAM241A, CMPK1, JADE2, RBMXL1, PLIN4, SPATA31A7, LRP11, ADAMTS8, BHLHE22, ZAR1, DMKN, BSPRY, YBX2, OR2T6, TMEM67, MAP1A, TMEM131, IGFBP3, RUNX1, ATXN2, SCG2, RRM2, SYNE3, INSR, PKDCC, SEMA4A, PTPN23, FUT5, GPR62, SOBP, RNF19B, OTOP1, GRM6, CROCC, TNRC18, KCNJ12, OR4K13, OR13C5, KIR2DS4, NRCAM, AQP5, CITED4, CSMD3, DAB2IP, CCDC110, BMP8A, BMP6, ZNF479, SLC15A1, SHPRH, PLPP1, INTS5, PLEC, HLA-A, OR8B3, MYO9B, HSPA6, TEKT4, ZNF595, NOTCH2, PTF1A, KRTAP5-8, MRPL12, DGKQ, CCDC61, NRROS, C1orf167, CR1L, GLTPD2, BMS1, TRAPPC9, RIMBP3B, PHIP, TBC1D2B, NOA1, RGS9BP, NDC80, CAMK4, ZDHHC11, ADRB1, NME3, MUC17, PRR18, LACTB, VPS53, SLC38A10, MORF4L1, GPR88, MUC4, ATOSA, RBMXL2, GRIN3B, SEC14L5, CRB2, HLA-C, EID2, APOL1, OR3A3, SMG1, NPC1L1, AP2A1, FOXQ1, KRTAP10-9, TG, PRODH, SCARA5, AHNAK2, COL5A1, RAD21, ADARB2, HLA-DRB5, PSG9, CCDC102A, CLIC6, PDE4DIP, CLEC18C, CAPN2, SCNN1A, HLA-B, ZXDC, CRACR2B, KRT16, TBX1, MON1B, SLC35G5, HOXA4, GSPT1, RBFOX2, CYP2A7, TMCC3, FBRSL1, ZNF628, CEP350, SAMD11, OTULINL, ZNF598, KRTAP10-10, MTR, ZNF705B, TIAM2, IER5, C1QTNF12, GPR150, BIVM, UBQLNL

Column: oncotarget-08-26185-s008.xlsx-Sheet1-Supplementary_Table_7_List_of_somatic_genes_shared_by_tumor_and_adjacent_non-tumor_tissues
Genes (245): CDC27, RBMXL1, THSD7A, NRROS, INTS5, ADAMTS8, TNRC18, TRAPPC6B, RIMBP3B, PRR18, SCARF2, KRTAP2-1, MTR, HSPA6, RYK, JADE2, MAP1A, SYDE2, IGFBP3, APOL1, GRIN3B, ADARB2, ZNF532, TCHH, OR4K13, TIAM2, LONRF2, NME3, NPC1, TBX1, TMTC1, DEK, SEC14L5, FAM241A, C1QTNF12, SEMA3E, RUNX1, MUCL3, ZNF717, GLTPD2, ZNF598, NCOR2, VPS53, HLA-A, HLA-C, SLAIN1, SLC38A10, EPHA6, KRTAP10-7, YBX2, ZBTB10, TCF15, ERCC5, MCAM, HLA-DRB5, OTULINL, NDC80, FBRSL1, SLC15A1, PRAMEF2, OR2T27, CNGB3, TBC1D2B, KRTAP10-9, OR13C5, MYO9B, KRTAP4-4, KRABD4, BMS1, RNF19B, UBQLNL, CDSN, TP53, SPATA31A7, IVL, MON1B, PLEKHG4, ZNF628, ISLR2, CEP350, INSR, RAD21, ROCK2, SLC24A1, CALD1, OTOP1, BHLHE22, RNF169, HOXA4, CLIC6, GRM6, COPZ2, TMEM131, CYP2A7, CCDC102A, QRICH2, POTEF, ZNF595, CSMD3, PDCD6IP, SAC3D1, PTPN23, GSPT1, CMPK1, PLPP1, NRCAM, OR4C3, SMG1, CROCC, SLC35G5, PRG4, TBX21, SLC5A7, HSPBP1, MAFA, MUC6, PLCL2, RBMXL2, CYP4A22, CRACR2B, AP2A1, GPR62, FOXF2, DAB2IP, SLC12A4, SCNN1A, RAB42, DGKQ, CHST12, KRT16, TAS2R43, TG, PRODH, CCDC110, TEKT4, LRFN5, SLC39A4, KRTAP5-5, FRRS1L, ADRB1, NOTCH2, ZXDC, ATOSA, LCE1D, MUC17, PSG9, C1orf167, ANKRD36, KRTAP5-8, GPR150, SPIRE2, BMP6, OR3A3, TRAPPC9, ZBED3, MRPL12, KDM6B, GLB1, OR8B3, MADCAM1, MTCL2, ABCA7, FUT5, C4BPA, PKDCC, CFAP74, PLIN4, CGB7, ADGRB3, FAM25A, SOBP, TMEM238, LACTB, SEMA4A, RBFOX2, COL5A1, FBXW10, TRIP12, AQP5, SMAP1, NPC1L1, CLEC18C, NOA1, PLEC, KRTAP10-10, FLG, RGS9BP, DNAH5, AHNAK2, IER5, LRP11, KRTAP4-5, KCNJ12, BMP8A, UGT1A5, SCARA5, TMCC3, CFAP46, FOXQ1, CR1L, HRNR, MUC4, SHPRH, HLA-B, ZAR1, CREBRF, SAMD11, CRB2, CENPV, CAMK4, ZNF705B, SCG2, CNTN5, FOXD2, BSPRY, FLG2, ZDHHC11, TRIM11, PHIP, DMKN, TMEM67, KRT10, GPR88, SKOR1, MUC3A, FAM47C, PDE4DIP, CITED4, PAWR, RRM2, MORF4L1, CAPN2, ZNF135, IRF2BP2, EID2, BRME1, ATXN2, OR2T6, TSEN54, ADCY2, ZNF479, PTF1A, CCDC61, OGFRL1, SYNE3

Column: oncotarget-08-26185-s011.xlsx-Sheet1-Unnamed_11
Genes (95): DDX10, FAM114A1, MS4A4A, ELMO1, CCDC102B, DIPK1A, STXBP5L, PLEKHB2, RGS7, PDZRN3, NEBL, SLC4A10, GAB2, STPG2, FBXL17, TUSC3, PLSCR1, COL8A1, ACBD6, FHIP1A, PDE4D, FER, GRIK3, LUZP2, LHFPL3, LRRC4C, THSD4, USP15, DCC, HMGCLL1, MUC20, CCDC178, CACHD1, CACNA2D3, CAMKMT, KCNB2, TMEM132B, DENND2B, NRG1, SORCS1, GTF3C4, TMEM108, PLCE1, MYRIP, GRM7, SOX5, MTMR3, TMTC2, AGBL4, HIBADH, CD109, PTPRD, DAB1, SEC24D, THADA, PCDH9, DPP6, ACOD1, ASTN2, TMEM132D, GPBP1, UNC13C, LRBA, PRDM5, AKR1C4, SLC26A7, INTS10, RAB27B, HS3ST2, NKAIN2, ADAMTSL1, EYA2, EYS, PSMA2, SLC9A9, GULP1, ERC2, STX11, TNIP3, LEPR, GRM8, CTNNBL1, PDE4B, FGGY, ZBBX, NKAIN3, FHIT, PLCL1, LYG1, KIAA1328, GLI3, GPC3, SPON1, TRPS1, STAMBPL1

Column: oncotarget-08-26185-s004.xlsx-Sheet1-Unnamed_5
Genes (265): ARHGAP21, MUC2, CUL5, CCDC171, GATAD1, FANCD2, POTEI, AHNAK2, HLA-A, BRD1, ZNF787, SCRT1, CNTNAP3, KRTAP4-12, PRSS12, ABCA1, CRB3, CCDC102A, TRIP12, CDH16, TBC1D3F, ADAM28, TROAP, CFHR3, NPC1, TSC22D1, FAM186A, CIMAP3, UBAC1, OR10G9, NDUFB7, HSPB1, BSN, KCNC3, ZNF717, GLB1L2, ZNF827, OR2T12, HLA-DRB1, PRAMEF2, ZNF626, ALPK3, FOXD2, FAS, RASGRF1, PSG4, PCDHB16, CRIM1, MED26, CDH15, BIRC6, MUC4, HNRNPA1L2, KLF14, FLG2, KRTAP10-4, HIVEP2, TRERF1, ENDOD1, ADRA2C, NRXN2, NOX4, SIAH2, POTEH, MAP6, GRIN3B, NUTM2B, APOBEC3B, NOS3, SLC36A3, TMEM200C, POTEF, LPAR5, GPR35, EGLN1, ANKRD31, CCZ1B, MUC17, GCOM1, SLC5A7, HLA-C, ADAM21, IBA57, OR51A4, BOD1L1, BLOC1S6, MUC12, FCGBP, PACS1, KRTAP5-1, KMT2C, SYT12, SKOR1, KIR2DL1, C1orf35, BAZ1B, EEA1, FBN1, OTULIN, TTL, BHLHE41, MSANTD1, AQP12B, MAP3K1, SDK1, FBRSL1, ADCY5, APOL1, HACD1, HPR, KRTAP10-6, TRPC4, PIK3R2, PTCH2, OTOP1, NOMO1, PHF14, DOCK1, YEATS2, PDPR, MAG, SURF4, GRIPAP1, KRTAP2-3, TAF1C, TBC1D24, IRAK3, TMEM82, LEFTY1, MADCAM1, UNCX, HLA-DQA1, PRKX, SYNGR2, UBXN11, MST1, UBE3A, CYP4A22, DMBT1, TRIM48, ENGASE, GPSM1, JPH4, S1PR5, NT5DC3, PCDHB8, CEP78, CTU1, CYP2F1, KRTAP4-7, KIR2DS4, KRTAP10-7, TAS2R46, RNF213, DGKI, RANBP17, ZNF414, VCX, CTBP2, ZNF142, MYCBP2, POTEC, BACC1, CLASRP, QSOX1, PPP1R3G, NEB, IRS2, CDC27, SCARA5, RBMX, PDE2A, SAPCD2, ARID3B, KLF2, C4A, SORL1, NEFH, UTF1, TPX2, GSPT1, C2, FANCG, RB1, IQSEC3, SDHA, NOA1, TLX2, TTLL10, C1QTNF12, MGAT4C, BDKRB1, JADE2, CARD14, FRY, IDUA, HERC2, ZNF362, FGFBP3, RAB11FIP1, GGTLC2, FLT3, CPEB2, CTDP1, OR10H5, ZDHHC5, VCX3B, NEMF, MLLT6, MRC2, RAP1A, ZNF443, DACH1, HLA-DRB5, MICU3, SRCIN1, SAMD1, HLA-B, SLC35G4, MUC16, TAS2R31, PTGR3, HCN2, GOLGA6C, MUC6, CNTN5, RRP1B, DSPP, OR4C3, KIR2DL4, VCX3A, CDC42BPG, FN3K, ANKRD30A, SORCS1, FLG, RLF, CRACDL, THEMIS2, C17orf67, ATRNL1, UBE2O, RNF6, MAGEC1, SYCE1, TNPO3, ZNF681, KCNJ12, ZNF208, SHROOM1, KIR2DL3, PAIP1, NUTM2F, ZNF322, AEBP2, ESX1, HGS, DRC8, SCRIB, TMTC2, SPRR2B, RPGR, HOXA4, TMPRSS15, HEATR6

Column: oncotarget-08-26185-s007.xlsx-Sheet1-Supplementary_Table_6_List_of_somatic_nonsilent_mutation_related_adjacent_non-tumor_genes
Genes (545): SCYL1, MAGEC1, ZNF362, OTUD7A, KRTAP4-7, RNF121, MAP6, SLC7A10, SCRT1, HCN2, KMT2E, ADRA2C, IQGAP2, ZBTB4, MAP4K2, VCX3B, POTEF, OR51A4, MED25, PRDM15, TBP, SH2D7, MRTFA, POTEH, ZNF804A, IQSEC3, DENND4B, HACD1, RLF, ABCA1, PGAP1, MRC2, ELL, RBMX, CUL5, CLASRP, PRX, TTL, ZNF536, TRIB3, BEND3, HK2, FANCD2, KRT1, RTL10, RAF1, MICU3, MAP3K9, OBP2A, NUTM2F, CNTRL, CYFIP1, AFG2B, PDGFRA, ADAM28, HEATR6, ACOT1, OVGP1, EEA1, DMRTB1, MUC16, ZFP64, DNM3, CITED4, CDC42BPG, APOBR, ANKRD30A, C19orf33, WAPL, MUC6, XRCC6, CNTN5, SMC6, TTC23, DACH1, OR10G9, CABLES1, VCL, OTULIN, ZDHHC5, ZNF717, MUC5B, R3HDM1, EDAR, SYNGR2, ERFE, OR8U1, RHOC, NOMO1, PAG1, NEFH, ZNF322, PRKX, FBN1, SYNE4, TELO2, ARID3B, FER, NECTIN4, KRT75, NR2F1, FANCG, ZXDB, CLDN5, GPSM1, CCDC185, C1QTNF12, SYNPO, FBRSL1, BACC1, VCX, GPR83, YEATS2, ZZEF1, EPHB6, HOXA10, DAZAP1, EP300, ATP4A, MTOR, BMP2K, MEX3C, TCHH, TP53BP1, KRT78, RAB11FIP1, TMEM161B, GLB1L2, CRACR2A, C2, SEC24C, CNKSR1, SCARF2, TAS2R46, ZNF626, SELENOI, SERPINA12, PRSS12, AKT1S1, SCRIB, OTUD5, FNIP2, PKHD1, CTBP2, CRB3, TRIP12, ZNF443, MS4A8, VCPIP1, COL22A1, FOXD2, DRC8, SHROOM1, OR1E2, RRM2, TMEM82, KMT2C, OR4C3, RPS6KA6, LMF2, SLC36A3, CCZ1B, ZNF93, BLOC1S6, TAF1C, AEBP2, ZNF414, KRTAP9-9, PDE2A, GRIPAP1, SAPCD2, ARHGAP21, VCX3A, ZDHHC14, PDZD7, AHNAK2, KIF21B, RASGRF1, MAP1B, AQP12B, PDE3B, CD209, ENGASE, B4GALT2, BRD1, HLA-C, UBXN11, WDR6, PCDHB16, DNM1, LNP1, KIR2DL3, RAP1A, CDH16, ALDH3B2, MAGEE1, CCP110, MAFA, RANBP17, SKOR1, TTN, BIRC6, KRTAP2-3, CALD1, TPX2, HOXA4, RPGR, TMPRSS15, PRAMEF2, KRT6A, PHETA1, GATA4, PGLYRP2, SNX8, BHLHE41, RNF157, DNAJB2, KIR2DL1, ZBED1, SLC5A7, KRTAP1-1, ORC2, KAT8, TMEM151B, PIGG, CIMAP3, TNFSF13B, KRT3, C1orf35, ST6GAL2, HLA-DRB1, APOBEC3B, GALNT2, TNPO3, IRX6, PIK3R2, LMTK2, CDH15, TBC1D3F, SVBP, CFHR3, SPRY3, RNF213, PAIP1, GGN, IDUA, HSPB1, FOXJ3, ADAM29, SON, FUS, CRACDL, DUSP6, PHF14, KCNC3, CARD14, SAMD1, NRXN2, CHST15, TBC1D24, ZNF358, SIAH2, TMEM200C, BAZ1B, RRP36, ALPK3, GGTLC2, NOX4, MUC2, TSC22D4, PDE4DIP, PCDH11X, DGKI, NOA1, HGS, MSH6, LURAP1L, BOD1L1, MED26, PKM, CRIM1, SDHA, NBEAL2, SURF4, ZNF142, YLPM1, CNTNAP3B, KDM4C, GPR55, GOLM2, KCNJ12, SLC35G4, KRTAP10-4, DMKN, SUMF2, CDC27, ADCY5, NPC1, ADAMTSL2, IRS2, SYT12, OXR1, UBE3D, ADAM21, MAPKBP1, ZNF827, ANKRD65, PCDHB8, CYP3A7, MUC17, EIF2AK3, MST1, CCDC171, NUTM2B, FGFBP3, JADE2, HLA-A, MELTF, UNC5B, NOLC1, F2, COL24A1, PRAMEF12, TRPC4, SOX1, PML, TEX35, TNN, R3HDM2, TMTC2, LCE4A, HIVEP2, COL18A1, FAM171B, SYCE1, CTDP1, FRY, PLAA, MGAT4C, ESX1, MADCAM1, CENPN, DCTD, FOXL2NB, VWDE, CCDC107, KRTAP9-1, GPR162, VPS13A, SDK1, RNF6, FCGBP, UBE3A, PFDN2, ZNF208, GOLGA6C, SORCS1, ZNF469, IFT43, PARP8, HLA-DRB5, CYP4A22, PLEKHG4, TAS2R31, MYOM3, EGLN1, OTOP1, UNC80, MESP1, MSANTD1, FN3K, SI, CAPN7, FLG2, RNF17, SRCIN1, CTU1, GPR35, CSRNP1, RNF10, GSPT1, CEP68, IBA57, TROAP, MAG, CMYA5, IRAK3, RBMXL1, CNST, KRTAP5-1, HEPH, LRRC8E, NT5DC3, FLT3, ENDOD1, KIR2DL4, POTEI, HLA-B, GCOM1, UTF1, GFUS, ARID1B, FAS, CDON, TRIM48, CCDC102A, ETNK2, JAKMIP1, LPAR5, BSND, SVEP1, GATAD1, NUGGC, RNF212, PPP1R3G, TTC19, NEB, SCARA5, AFDN, FLG, PTCH2, FZD9, NRXN1, QSOX1, GRIN2C, PAXIP1, NFYC, SORL1, ATN1, TNFSF14, INPP5D, NOS3, NRXN3, UNCX, THEMIS2, TRERF1, PCDHGA1, LEFTY1, MTCL1, DRAXIN, RB1, ALKBH5, PCGF3, GFM2, NEMF, KRTAP10-7, MUC4, CARD10, KRTAP2-2, DOCK1, CD58, HEG1, OR2T12, DMBT1, DACT2, CYP4F8, ZSWIM5, TAS2R14, JPH4, KRTAP4-12, CNTNAP3, ZNF444, HRH3, PTGR3, BSN, DSPP, GRIN3B, EDC4, GSK3A, MAP3K1, CABIN1, KLF2, ANKRD31, PACS1, GJA5, NFAT5, KIAA1549L, ADGRV1, BRD4, MLLT6, TCTN1, CAMKK2, NDUFB7, CIC, PRMT7, CCDC181, TBX20, ACSL6, MYCBP2, SH2D5, APOL1, ATRNL1, DNAAF9, SALL4, AZU1, ZNF48, TLX2, AARD, MAPT, HOXA1, BDKRB1, HERC2, HPR, PSG4, KRTAP10-6, CEP85L, ADNP, HLA-DQA1, PDPR, ADAMTS18, RYK, MUC12, HNRNPA1L2, TANC1, ENOX2, S1PR5, ZNF681, SLC4A2, ERICH3, PRM3, OR5K3, NCOR1, SF3B3, OR10H5, ZNF787, UBAC1, CPEB2, C4A, LILRA2, SPRR2B, SMYD1, HSD11B2, TTLL10, POU3F3, CEP78, POTEC, TSC22D1, FAM186A, PGM2L1, C17orf67, HES5, KLF14, CYP2F1, RRP1B, UBE2O

Column: oncotarget-08-26185-s010.xlsx-Sheet1-Unnamed_11
Genes (23): FAM20C, BTG4, GPC5, MAP2K5, NTN4, COL23A1, PPFIA2, AOAH, FAT3, LRRC4C, MAGI1, MTUS2, MID1, ATP9B, MSH6, PDE3A, NEDD4L, GBE1, SBF2, FHIT, FCHSD2, TK1, TNPO1

Column: oncotarget-08-26185.nxml--Gene
Caption: for HCC. The resulting list contains key cancer-associated and tumor suppressor genes (Tables 2, **3**)  The cancer driver and supressor genes found in the adjacent tissues of the HCC patientsARID1BCICEP300FLT3MSH6NCOR1RB1MLL3MLL2
Genes (8): NCOR1, RB1, EP300, CIC, MSH6, KMT2C, ARID1B, FLT3
